Paper: PMC6318339
Source: Rummagene, which extracts columns of genes from supplementary tables. Genes are given as human symbols even where the study used another organism, and not in the table's order.

Column: 41467_2018_7960_MOESM7_ESM.xlsx-5_Protein_Modules-GeneSymbol
Genes (882): ABCF1, ABHD10, ACADM, ACADS, ACADSB, ACADVL, ACAT1, ACLY, ACO2, ACOT13, ACSL1, ACSS1, ACTBL2, ACTN2, ACTN4, ACTR2, ADA, ADAM10, ADH1B, ADH5, ADK, ADSS2, AFG3L2, AGR2, AGR3, AGT, AHCY, AHCYL2, AHNAK, AHSA1, AHSG, AIFM1, AIMP2, AK2, AK3, AKR1B1, AKR7A3, ALAD, ALDH1A1, ALDH1L2, ALDH4A1, ALDH5A1, ALDH6A1, ALDH7A1, ALG5, AMBP, ANP32E, ANXA1, ANXA11, ANXA2, ANXA4, AOC3, AP1S1, AP2A2, AP2B1, API5, APMAP, APOA1, APOA4, APOO, APOOL, ARCN1, ARF1, ARF4, ARF5, ARHGAP1, ARL1, ARL8A, ARL8B, ARPC1B, ARPC2, ARPC3, ARPC4, ARPP19, ASAH1, ASPH, ASPN, ATIC, ATP1A3, ATP2A2, ATP2A3, ATP4A, ATP4B, ATP5F1A, ATP5F1B, ATP5F1C, ATP5F1D, ATP5ME, ATP5MG, ATP5MK, ATP5PB, ATP5PD, ATP5PF, ATP5PO, AUH, AZGP1, BANF1, BASP1, BAX, BCAT2, BCKDHA, BCLAF1, BDH1, BPIFB1, BSG, BTF3, BTF3L4, BUB3, BZW1, C3, C6orf58, CA9, CAB39, CAB39L, CACYBP, CALR, CALU, CAND1, CANX, CAP1, CAP2, CAPG, CAPN1, CAPNS1, CAPRIN1, CAPZA2, CAPZB, CARD16, CARS1, CASP3, CAST, CAVIN1, CBX3, CBX5, CCAR2, CCDC47, CCT3, CCT6A, CCT7, CD44, CD9, CDC37, CES1, CES2, CFL2, CGN, CHCHD3, CHCHD4, CHGB, CHMP1A, CHMP4A, CHTOP, CISD1, CKB, CKM, CKMT2, CLIC1, CLIC6, CLIP2, CLU, CMBL, CMPK1, CNN1, COA3, COA4, COL12A1, COMMD8, COPA, COPB1, COPS6, COQ5, COQ8A, COQ9, COX4I1, COX5B, COX6B1, COX7A2, COX7A2L, COXFA4, CP, CPE, CPNE1, CRAT, CRIP2, CRK, CRKL, CRMP1, CRYZ, CS, CSDE1, CSE1L, CSRP1, CSTB, CTNNA2, CTTN, CYB5B, CYB5R1, CYC1, CYCS, CYFIP1, CYGB, CYP2S1, CZIB, DARS2, DBN1, DBNL, DBT, DCPS, DCTPP1, DCXR, DDB1, DDRGK1, DDT, DDX1, DDX17, DDX39A, DDX39B, DDX3X, DDX46, DDX5, DDX6, DECR1, DEK, DGLUCY, DHX15, DIAPH1, DLAT, DLD, DLST, DNAJB11, DNAJC9, DNM2, DPP7, DPYSL2, DPYSL3, DSP, DSTN, ECHDC3, ECHS1, ECI1, ECI2, EEF1A1, EEF1B2, EEF1D, EEF1G, EEF2, EFTUD2, EHD1, EIF2B1, EIF3A, EIF3B, EIF3D, EIF3E, EIF3M, EIF4A1, EIF4A3, EIF4E, ELOB, EMD, EMILIN1, ENTPD1, ENTPD5, EPB41L2, EPRS1, ERAP1, ERMP1, ETFA, ETFB, ETFDH, EWSR1, EZR, F13A1, FABP3, FAHD1, FAHD2A, FAM107B, FAM114A1, FAM120A, FAM162A, FARSB, FASN, FBL, FBLN5, FERMT2, FGD4, FGG, FH, FHL1, FHL2, FKBP11, FKBP1A, FKBP3, FKBP4, FLNA, FLNB, FLOT1, FMOD, FUBP1, FUS, FUT2, G3BP1, GAA, GALE, GALM, GALNT3, GALNT6, GALNT7, GANAB, GAST, GATD3, GC, GCDH, GDI2, GFPT1, GHITM, GLIPR2, GLO1, GLOD4, GLRX, GLRX3, GLRX5, GLUD1, GLUL, GMDS, GNA12, GNAO1, GOLM1, GOLT1B, GOT1, GOT2, GPI, GRB2, GRPEL1, GSPT1, GSTA1, GSTP1, GSTZ1, GTF2I, GUSB, H1-1, H1-5, HADH, HADHA, HADHB, HAGH, HARS1, HDGF, HDGFL3, HDLBP, HIBADH, HID1, HINT2, HIP1R, HK1, HLA-C, HMGA1, HMGB1, HMGB2, HMGCS1, HMOX2, HNRNPA1, HNRNPA3, HNRNPAB, HNRNPC, HNRNPF, HNRNPH2, HNRNPH3, HNRNPK, HNRNPL, HNRNPM, HNRNPR, HNRNPUL2, HP1BP3, HPR, HS1BP3, HSBP1, HSD17B11, HSD17B4, HSP90AA1, HSP90AB1, HSPA5, HSPA8, HSPA9, HSPB1, HSPD1, HSPE1, HYOU1, IARS2, IBA57, IDE, IDH2, IDH3A, IDH3B, IL1RN, ILF2, ILF3, ILK, IMMT, INF2, IPO5, IQGAP1, ITGB1, ITGB4, ITIH1, ITIH4, IVD, JPT1, JUP, KANK2, KCTD14, KGD4, KHDRBS1, KHSRP, KIF5B, KPNB1, KRT14, KRT16, KRT19, KRT8, KTN1, LAMA5, LAMB2, LANCL1, LBR, LDHB, LDHD, LETM1, LGALS1, LGALS3, LGALS4, LIMA1, LIPF, LMCD1, LMNA, LMNB1, LMO7, LMOD1, LONP1, LPP, LRPPRC, LRRC59, LSM4, LSM6, LUM, LYPLA2, LYPLAL1, LYZ, LZIC, MACROH2A2, MAL2, MAP2K1, MAP4, MAPK1, MAPK3, MAT2A, MAT2B, MATR3, MAVS, MCCC1, MCCC2, MCEE, MCTS1, MCU, MDH1, MDH2, ME1, ME3, MFAP5, MGLL, MISP, MIX23, MLPH, MLYCD, MMUT, MPC2, MT-CO2, MTARC2, MTHFD1, MTX1, MTX2, MUC5AC, MUC6, MVP, MYDGF, MYH10, MYH14, MYL9, MYO1C, MYO1D, MYO6, NACA, NADK2, NAMPT, NAPA, NAPG, NARS1, NASP, NCKAP1, NDRG1, NDUFA10, NDUFA11, NDUFA12, NDUFA13, NDUFA2, NDUFA5, NDUFA6, NDUFA7, NDUFA8, NDUFA9, NDUFB10, NDUFB11, NDUFB3, NDUFB4, NDUFB5, NDUFB8, NDUFB9, NDUFC2, NDUFS1, NDUFS2, NDUFS3, NDUFS4, NDUFS5, NDUFS6, NDUFS7, NDUFS8, NDUFV1, NDUFV2, NHERF1, NIBAN1, NIBAN2, NIPSNAP1, NNT, NONO, NOP56, NOP58, NPM1, NPTN, NQO1, NQO2, NUCLEOLIN, NUDC, NUDT19, NUMA1, OGDH, OLA1, OPA1, OTC, OXCT1, P4HB, PABPC1, PAICS, PAK2, PALLD, PARP1, PBDC1, PCCA, PCCB, PCK2, PCNA, PCYOX1, PDCD6, PDCD6IP, PDHA1, PDHB, PDHX, PDIA2, PDIA3, PDIA4, PDIA5, PDIA6, PDLIM1, PDLIM3, PDLIM5, PDXDC1, PEA15, PFDN1, PFKL, PFKP, PFN1, PGA3, PGAM1, PGK1, PGM1, PGM2, PHB2, PHGDH, PICALM, PIGR, PKM, PLBD1, PLEC, PLS1, PMPCB, PNP, PNPO, POF1B, POR, PPA1, PPCS, PPIB, PPIF, PPP1R2, PRDX1, PRDX4, PRDX5, PRKAR2B, PRKDC, PRPF19, PRPF3, PRPF8, PSAP, PSMA2, PSMB3, PSMB4, PSMB8, PSMC2, PSMC3, PSMC5, PSMC6, PSMD1, PSMD12, PSMD14, PSMD2, PSMD3, PSMD4, PSMD6, PSMD7, PSPC1, PTBP1, PYCARD, PYGB, PYM1, QNG1, RAB13, RAB27B, RAB2A, RAB43, RAB5B, RAB6B, RAB8B, RABAC1, RAD23A, RANBP1, RANGAP1, RAP1A, RBBP4, RBBP7, RBM14, RCC1, RDH11, REEP5, REG1A, REXO2, RMDN1, RNPS1, RPA1, RPL12, RPL13, RPL13A, RPL15, RPL18, RPL21, RPL22, RPL28, RPL3, RPL31, RPL34, RPL35, RPL35A, RPL38, RPL6, RPL7, RPL9, RPLP0, RPLP2, RPN1, RPN2, RPRD1B, RPS11, RPS13, RPS14, RPS15, RPS16, RPS18, RPS2, RPS23, RPS27, RPS28, RPS3, RPS3A, RPS4X, RPS6, RPS6KA1, RPS8, RPS9, RPSA, RRAS2, RRBP1, RSU1, RTCB, RUVBL1, RUVBL2, S100A10, S100A13, S100A14, S100A16, S100A4, SACM1L, SAMHD1, SAR1B, SARNP, SCARB2, SCGN, SCO1, SCPEP1, SCRN1, SDF4, SDHA, SDHB, SEC11C, SEC22B, SEC23A, SEC61A1, SEC61B, SELENOH, SEPTIN11, SEPTIN8, SEPTIN9, SERPINB1, SERPINB5, SERPINB6, SERPINC1, SERPIND1, SERPINF1, SERPING1, SERPINH1, SF1, SF3A1, SF3A3, SF3B1, SF3B2, SF3B4, SFN, SFPQ, SFXN3, SH3BGRL3, SH3GLB1, SHTN1, SLC25A11, SLC25A12, SLC25A13, SLC25A3, SLC25A4, SLC25A5, SLC25A6, SLC4A2, SLC60A1, SMAP2, SNAP23, SND1, SNRNP200, SNRPA, SNRPA1, SNRPB2, SNRPD3, SNTB2, SNX12, SNX18, SNX9, SOD2, SPCS1, SPCS2, SPCS3, SPR, SRI, SRM, SRP14, SRP54, SRP68, SRPRB, SRRT, SRSF11, SRSF2, SRSF4, SRSF6, SRSF9, SSB, SSBP1, SSR1, SSR4, STAT3, STIP1, STK39, STMN1, STRAP, STT3B, STX12, SUCLA2, SUCLG1, SUCLG2, SULT1C2, SUN2, SYTL2, TAGLN, TAGLN2, TAPBP, TAX1BP3, TES, TGFB1I1, TGFBI, THUMPD1, TIMCC, TIMM44, TIMM9, TKT, TLN1, TLN2, TM9SF2, TMEM109, TMEM126A, TMEM214, TMEM43, TMOD3, TMPO, TNC, TNPO1, TNXB, TOM1, TOMM20, TP53I3, TPD52L1, TPMT, TPPP, TPPP3, TRAP1, TRIM16, TRIM25, TSG101, TST, TTLL12, TUBB, TUBB2A, TUBB2B, TUBB4A, TUBB4B, TUBB6, TUFM, TWF1, TWF2, TXNDC17, TXNDC5, UBA1, UBA2, UBE2I, UBE2L3, UBE2L6, UBQLN1, UFD1, UQCRB, UQCRC1, UQCRC2, UQCRFS1, USO1, USP7, VAPA, VARS1, VAT1, VCL, VDAC1, VDAC2, VIL1, VILL, VIM, VTA1, XRCC5, XRCC6, YBX1, YBX3, YWHAE, YWHAH, ZNF207, ZYX

Column: 41467_2018_7960_MOESM5_ESM.xlsx-Py_and_An_enriched_proteins-GeneSymbol
Genes (33): AGMAT, BOP1, C6orf58, CLNS1A, COL7A1, CYP27A1, DAGLB, DAPK3, EDC3, ELAC2, ETNK1, EVPL, EXOSC3, GATA6, GNA12, IQGAP3, ITGB5, KPNA2, LUZP1, LYAR, MRPS33, MRTO4, NADK, OSBPL3, POLD2, PPP1R1B, RAB3B, RNASEH2A, SCAF11, TPPP, TRIM22, UBL7, YIF1A

Column: 41467_2018_7960_MOESM11_ESM.xlsx-Tissue_specific_proteins-GeneSymbol
Genes (83): A4GNT, ACE2, ACY3, ADH1C, AGR2, AKR1B10, ANKRD22, ANXA10, ANXA13, ATP4A, ATP4B, B4GALNT3, BCAS1, C6orf58, CA9, CAPN9, CDH17, CLCA1, CLDN18, CLDN3, CPS1, CTSE, DEFA6, DMBT1, ENPEP, EPS8L3, FA2H, FABP1, FABP2, GALNT5, GALNT6, GAST, GCNT3, GDA, GHRL, GKN1, GKN2, GPA33, HKDC1, HNF4A, IGFALS, ITLN1, ITLN2, KCNE2, KHK, LIPF, LIPH, MEP1A, MGAM, MME, MTTP, MUC1, MUC2, MUC5AC, MUC6, MYO7B, NQO1, OLFM4, PGA3, PGC, PSCA, RAB27B, RBP2, REEP6, REG4, S100P, SCGN, SDR16C5, SI, SLC26A9, SLC5A5, SMIM24, SST, SULT1B1, SULT1C2, SULT1E1, TESC, TFF1, TFF2, UGT2A3, VNN1, VSIG1, VSIG2
